Paper: PMC9188130
Gene lists read by software from the paper's tables and supplementary files (Rummagene). Names were converted to human gene symbols, whatever the organism studied; row order is not kept.

Column: 11689_2022_Article_9443.nxml--Gene
Caption: events at the chromosomal, copy number variant (CNV), or single gene level [6, 26, 6**1**]  Examples of specific genes or CNVs that have been associated with CASGNB1ZNF142FOXP1CHD18KIAA0319FLCN[40][38]KAT6ASETXEBF3SMCR8ELKSMEIS2SETD1A[95]NCOR1ANKRD12TNRC6B
Genes (15): ZNF142, TNRC6B, EBF3, ERC1, SMCR8, KIAA0319, SETD1A, FLCN, NCOR1, FOXP1, ANKRD12, MEIS2, KAT6A, GNB1, SETX
